Gene lists read by software from the paper's tables and supplementary files (Rummagene). Names were converted to human gene symbols, whatever the organism studied; row order is not kept.

Genes (34): TMEM61, ZNF844, LCE3D, STARD3, HBA2, ICAM3, ZNF213, REG4, ZNF837, HEPACAM2, ANAPC5, CFI, BICRA, RLN1, RBPJL, NDUFA2, NFIX, CT45A2, ATOSA, ECSCR, SMCO1, RARG, AIMP2, FMO3, OTUD6B, USF2, SLC39A1, UNC93A, ALOX15B, ZFYVE28, ILF3, BSND, G2E3, SHD
Column: 30mar24_supplementarytables_bbae251.xlsx-S1-Table_S1_36_read-through_chimeric_RNAs_from_ChimPipe_simulated_dataset

Genes (32): DNAJC18, ITGB7, FSD1, LCE3E, ZNF497, HAMP, SAMD9L, PLA2G12A, SYS1, NACC1, HBA1, RAVER1, EHD2, HMGCS2, MXD4, TCAP, CD14, PCSK9, BSND, CAMKK2, TTLL2, CRTC2, ARPP19, ANKRD61, QTRT1, SCFD1, CT45A3, LRRC69, RNF168, LHX9, FBXO4, RLN2
Column: 30mar24_supplementarytables_bbae251.xlsx-S1-Unnamed_1

Genes (35): G2E3, AIMP2, RARG, REG4, USF2, RLN1, ATOSA, NFIX, SLC39A1, RBPJL, ZNF213, ICAM3, ANAPC5, BSND, HBA2, ALOX15B, OTUD6B, BICRA, SHD, ZFYVE28, C1orf53, NDUFA2, TMEM61, RIMOC1, UNC93A, ZNF844, HEPACAM2, LCE3D, CFI, ILF3, ZNF837, STARD3, FMO3, ECSCR, SMCO1
Column: 30mar24_supplementarytables_bbae251.xlsx-S1-Unnamed_8

Genes (31): FBXO4, SAMD9L, RLN2, EHD2, BSND, PLA2G12A, MXD4, FSD1, PCSK9, ANKRD61, CAMKK2, LCE3E, CD14, HBA1, ZNF497, TCAP, TTLL2, RNF168, NACC1, SYS1, ITGB7, LHX9, QTRT1, ARPP19, DNAJC18, HMGCS2, LRRC69, SCFD1, HAMP, RAVER1, CRTC2
Column: 30mar24_supplementarytables_bbae251.xlsx-S1-Unnamed_9

Genes (32): POLA2, LMAN2, BRCA1, DPM2, RRM2, AKAP8L, AP5S1, D2HGDH, ADSL, PRIM1, MED12, CIRBP, NUDT14, SIDT2, EIF3K, AZGP1, HDAC8, DMC1, CHCHD10, SCNN1A, KIAA0753, MFGE8, DMKN, CTBS, RNF4, VAMP1, SLC29A1, MBD1, TFDP1, CLN6, DTD2, PROM2
Column: 30mar24_supplementarytables_bbae251.xlsx-S2-Table_S2_35_experimentally_validated_read-through_chimeric_RNAs_from_Qin_et_al_real_dataset

Genes (31): GJC3, KRTDAP, VAT1, TNFRSF1A, JAG2, ACTN4, CDC42EP2, FAM193A, MAVS, CFAP53, PITPNM3, VPREB3, NACA, MXD3, GRK1, NLGN3, CALML4, KCNIP3, HSP90AB1, GAL3ST2, SGSM3, PIP5KL1, HEATR5A, TAGLN, TMEM121, DDX17, GNG5, CITED1, HAPLN3, AKAP8, USP9Y
Column: 30mar24_supplementarytables_bbae251.xlsx-S2-Unnamed_1

Genes (33): CLN6, DMKN, PRIM1, SLC29A1, PROM2, AP5S1, RNF4, MBD1, D2HGDH, SIDT2, MED12, ADSL, TFDP1, BRCA1, TEDC1, LMAN2, CHCHD10, CIRBP, SCNN1A, KIAA0753, DPM2, AZGP1, RRM2, DTD2, MFGE8, DMC1, CTBS, EIF3K, NUDT14, HDAC8, VAMP1, AKAP8L, POLA2
Column: 30mar24_supplementarytables_bbae251.xlsx-S2-Unnamed_8

Genes (32): DDX17, ACTN4, NACA, TAGLN, GRK1, KCNIP3, JAG2, VAT1, USP9Y, SGSM3, PITPNM3, TNFRSF1A, CFAP53, CDC42EP2, HAPLN3, FAM174C, VPREB3, CITED1, HSP90AB1, FAM193A, HEATR5A, GJC3, MXD3, CALML4, GAL3ST2, KRTDAP, PIP5KL1, TMEM121, NLGN3, AKAP8, GNG5, MAVS
Column: 30mar24_supplementarytables_bbae251.xlsx-S2-Unnamed_9

Genes (236): TECTA, NHLH1, C3, DGCR8, SNRPB, ZNF354A, RRM2B, GJA9, NBR1, MXD3, KRTDAP, RRM2, IL2RB, C19orf18, PNCK, MAPK1IP1L, CAMSAP1, ELOVL1, OSGIN1, H2AC6, MZB1, ARSB, NOL3, FIGLA, MAVS, ATP5ME, PSMB8, UPK3B, FBXO22, FAAH, CYB561D2, HPX, ZNF254, TAGLN, CILP2, RPP21, IL17RA, SEMA4A, CHRNA5, ISCA1, TTC33, DENND11, ZMAT2, UCN2, CPSF4L, AIFM2, NDUFA8, CCR10, HAUS4, TMPRSS5, TTLL3, ASCL5, ZNF233, ARAP1, ZNF177, GJC3, SRC, VAMP5, CHPF, DLG3, NCR3LG1, CXXC5, PAQR6, GAL3ST2, HSP90AB1, NLGN3, TAOK2, AKT2, ELK4, WDR62, PISD, ECM1, ST3GAL4, SMN1, ZBTB11, DDX56, NPM2, SIN3A, GNG5, SCG5, TINCR, MYDGF, BTN3A3, BCAT2, HOXC8, CRELD1, USP49, MICA, IFITM10, TCEA1, ASPG, PPCDC, MAEA, SKOR1, CITED1, GRK1, CRCP, C1orf116, TNFRSF1A, NUMA1, RIGI, EXT2, CCDC30, CEP192, SLC38A3, AURKC, NBPF1, DNAJC5, CALML4, NDC1, HAPLN3, AK1, SLC16A8, CDC42EP2, MISO1, EIF4A1, ZNF22, ANKDD1A, B3GNT9, L3MBTL1, LOXL2, VDAC2, RPL36, DDX17, IMPA1, NACA, CALHM6, CTNND1, RPL26L1, HPRT1, KCNRG, KCNE1, NFKBIL1, IQCN, BST1, USB1, MPV17, PITPNM3, COX8A, C19orf33, PLEKHO1, FKBP11, ACR, AXDND1, TMEM59L, NBPF10, SAXO4, EGFL8, POGLUT3, PMF1, USP9Y, ZNF510, CCDC62, IL20RB, NUMBL, CDR2, TSFM, PCBP4, KISS1, TMED8, STON1, ANKAR, NECTIN4, VPREB3, DTD1, SPATA45, PRSS53, KRABD5, LSMEM1, SHISA5, SYCE2, TXNDC2, MAPK8IP1, FCN3, SLC25A31, ADORA2A, CD79A, TMEM121, ACTN4, TTYH2, C16orf46, ANP32E, DHX9, ELOA, PBX4, SLC26A1, CFAP53, PRC1, ZNF614, UBA2, RABL6, SCARF2, TCAP, LEAP2, GLI4, KIF17, RADIL, RABAC1, PYROXD2, NME4, SMC1A, COX8C, ZNF16, TTLL13, FAM53B, SLC6A16, TCP10L, EDC4, MAP7D2, JAG2, ALPK3, NUCKS1, FAM174C, CHD2, GGCT, C1QTNF12, DNA2, PGD, NPEPL1, PIP5KL1, PDCL2, ZNF432, DYRK4, PRMT5, FCER1G, C8orf58, DCTN3, RACK1, REXO1, MAP1LC3A, WTIP, SGSM3, HPS3, RMND5B, ATP6V0C, DBNDD2
Column: 30mar24_supplementarytables_bbae251.xlsx-S3-Unnamed_1

Genes (147): SENP3, TRIM52, PHF6, ASL, ACTR5, SLC5A3, UNC79, NAA40, THOC5, CEP85, NPIPA3, DSE, SERF1A, BTBD8, VAMP8, CDC42EP4, ARF3, HARS2, PLEKHM1, SYS1, TRIM3, HFE, STIMATE-MUSTN1, SEH1L, MANBAL, VPS45, SPMIP8, ILRUN, TXNL4A, LMNA, ZNF836, ARID3C, ABAT, MLYCD, OPN3, COQ8B, JMJD7, TMEM184B, TUT7, DET1, ZFYVE28, KLHL22, SPINT2, ARPC4, ZNF782, NDUFS2, RAB31, JUND, PTPN9, NPL, GLYCTK, MAP3K14, UBE2D2, ZNF227, YOD1, SLC6A16, PES1, RRM2, KIF1B, FOXRED2, PNPLA3, RLN1, PSME3, SLC49A3, TBCEL, EIF4B, DHRS1, HPS1, PLEKHO2, CCDC183, ST6GALNAC6, PPIP5K1, USHBP1, NEK8, SLC25A16, HSD11B1L, PRR14L, GDPD2, FKBP1A, GPBP1L1, SHPK, TP53RK, GAGE13, KLK4, FEN1, SHANK3, RPL38, CLDN12, IRX5, RBAK-RBAKDN, COL7A1, TRIM13, TTLL4, TMEM9, APH1A, SLC45A3, BBS7, SPATA24, LITAF, DMGDH, BRI3, NAA60, MMD2, SLC33A1, SPECC1L, ADM2, PPP1R1B, ZNF343, UBE2J2, WNT10B, MAP2K5, GPI, ST20-MTHFS, RASA4B, THAP8, RASSF4, PPT2, PSMA4, IL4I1, GCSH, TBC1D24, ZNF564, IFRD1, IFT140, ARFGAP3, SF3A2, HADHB, MED20, UBXN1, TMPPE, SLC30A5, ZNRD2, EZH1, ATG4D, TTI2, EXPH5, R3HDM2, ACBD5, ZNF649, AOC2, CNPY2, PWWP2B, TYSND1, ZFAND1, SAMD8, NOXRED1, GAGE12E
Column: 30mar24_supplementarytables_bbae251.xlsx-S6-Unnamed_3

Genes (154): ST7, SELENOI, FADS2, CS, COX8C, AMH, MISO1, TSPAN10, SUPT5H, ARF3, ACR, SLC13A3, PLA2G6, HPX, COX8A, PLA2G4B, PYROXD2, TRPV1, UCN2, STAC3, ANKDD1A, CDK14, SPATA32, RPL36, TECTA, DNAH1, NUMBL, ANP32E, GAGE2E, MUSTN1, RABL6, PLEKHO1, DBNDD2, GAL3ST1, ASCL5, DCTN3, GSTT4, BAIAP2L1, CHML, ELK4, SMN1, TNS2, VDAC2, DNA2, CYP27A1, ABCF1, C19orf33, SNRPB, C16orf46, POLR2J, ADORA2A, SEMA4A, CRCP, GLI4, CHRNA5, TP53BP1, GLYATL1, C1orf116, PMM2, ZNF233, C1QTNF12, BTBD8, USP42, IFT38, SAMM50, IMPA1, RRM2, STARD3, SLC6A16, CLIP3, CDR2, CCNB1, DHX9, MICA, CCR10, SCARF2, CALHM6, RACK1, SIN3A, DLG3, RABGGTA, SRC, NBR1, RADIL, OSGIN1, TTYH2, SDCBP2, CEP192, INVS, VAMP5, ISCA1, TMEM170A, ZNF22, SPATA45, TXNDC2, OR2A7, GAGE12F, POFUT3, AOC2, RLN2, PROB1, MIOX, PISD, MRPS6, ZNF429, PACSIN2, NPIPA2, HPRT1, SPDEF, IQCN, H2AC6, TXN2, YME1L1, ZMAT2, ATP5ME, ZNF510, ZFYVE28, KCNRG, SLC66A2, PGD, FAM89B, AIFM2, CXXC5, AK1, TTLL3, POGLUT3, USB1, SKOR1, AOC3, TMED8, ARHGAP27, GLB1, MZB1, LSMEM1, FKBP11, FCER1G, SNRPN, CCNA2, USP49, CPSF4L, CDK1, ZNF577, DET1, HLA-DRB5, EGFL8, ARSB, ATP6V0C, EIF4A1, NPIPA7, ZNF616, SH3BGRL3, SEMA3B, CCDC17, NUP62
Column: 30mar24_supplementarytables_bbae251.xlsx-S6-Unnamed_4

Paper: PMC11128028
